Source: Rummagene, which extracts columns of genes from supplementary tables. Genes are given as human symbols even where the study used another organism, and not in the table's order.

Genes (30): PNPLA1, CES4A, ALLC, IRS2, ARHGAP9, PDF, RUNX3, SLC17A7, KHDRBS3, TSHZ3, CSGALNACT1, LY6G5C, CASKIN1, SGK2, LYPD3, ARHGAP40, RBM44, HPD, RAB11FIP4, DIPK2B, PRSS27, GLS2, ADCY10, PCDHGA7, CGB7, ZFP37, IL37, KREMEN1, EFNB3, CA9
Column: cells-09-01683.nxml--Gene_Symbol
Caption: the gene expression profile of rhGM-CSF-activated BEC to that of untreated BEC. The results (**Table 1**)  Differentially expressed genes in rhGM-CSF-stimulated BEC vs. untreated control cellsUpregulatedLYPD3HPDCA9MIR3124PNPLA1CGB7PCDHGA7LINC02310ADCY10DIPK2BSGK2GLS2CASKIN1LY6G5CPRSS27ARHGAP40ARHGAP9SLC17A7PDFRBM44ALLCDownregulatedRAB11FIP4CES4AKHDRBS3EFNB3RPL21P28LINC00954IRS2TSHZ3CSGALNACT1KREMEN1IL37RUNX3ZFP37

Paper: PMC7407964
